Paper: PMC8003417
Source: Rummagene, which extracts columns of genes from supplementary tables. Genes are given as human symbols even where the study used another organism, and not in the table's order.

Column: cancers-13-01395-s001.xlsx-Table_S1-Gene_name
Caption: Click here for additional data file
Genes (231): ADAM28, ADAMTS6, ADAMTSL2, AEBP1, AGAP4, AGR2, AIP, ALS2, AMOT, ANGPT1, ANKS3, ARFGAP1, ARG2, ASAP2, ASCL1, ATAD3B, ATN1, ATP1B2, AURKB, B2M, BAG1, BBOX1, BCAT1, BHLHE22, BLM, BTG2, C1R, C1S, CABP1, CAT, CCL2, CCNB1, CCND2, CD200, CD40, CDH1, CDKN1B, CDKN1C, CDKN2A, CDKN2C, CEBPD, CEL, CENPE, CGA, CHAD, CHGA, CHL1, CLDN3, CLDN9, CLU, COL18A1, COL4A5, CREM, CRMP1, CSHL1, CSPG5, CXCR4, DAPK1, DBF4, DCLK1, DCLK3, DCX, DICER1, DLK1, DNAJB5, DOCK8, DPYSL3, DUSP4, EFNB3, ELAVL3, ENAH, ENO2, EP400, EPHB6, EPS8, ERAP2, ESRP1, EZR, F3, FAIM2, FAT1, FLT3, FOLR1, FRMPD1, FXYD5, FZD7, GADD45B, GADD45G, GAL, GAL3ST3, GATA3, GH1, GH2, GJA1, GLCE, GNAS, GNB3, GPC3, GPR101, GRB10, GRHL2, H2BC21, H4C8, HES1, HLA-A, HLA-B, HLA-C, HLA-DRB5, HLA-F, HLA-G, HSPA9, HTATSF1, IARS1, ID1, ID3, ID4, IDH1, IFI44, IFITM1, IGFBP3, IGFBP5, IMPA2, ITGA4, KCNJ6, KCNK3, KDELR3, KDM2B, KIF13B, KIF5A, KLHL4, KLK11, KRT8, LAPTM4B, LIMA1, LPAR5, MACC1, MAFF, MAX, MEN1, MERTK, MGMT, MLH1, MPP2, MSH2, MUC1, MUC16, MYO5A, NALF1, NCAPG2, NFE2L1, NIN, NLGN1, NME1, NNAT, NOTCH3, NPTX2, NR3C1, NR4A2, ODC1, OR5M1, P2RY12, PABPC3, PBX3, PCDHAC2, PHF12, PHF19, PITX1, PITX2, PMAIP1, POMC, PON3, POR, POU1F1, PRKACB, PRKAR1A, PRL, PTTG1, RACGAP1, RBP4, RGS16, RPGR, RRAS2, RUFY2, RYR1, RYR2, SAMD14, SDC4, SEC16A, SELL, SEMA3A, SEPTIN3, SERPING1, SETD2, SEZ6L, SF3B1, SFRP2, SH3GLB2, SLC1A2, SLC22A4, SLC24A2, SLC2A1, SLITRK3, SP100, SPOCK3, SSTR5, STC1, SV2B, TGFB1, TGFBR2, TGFBR3, TGM2, THBS2, THBS4, TIMP3, TLE4, TM7SF2, TRIB3, TRIM36, TRIP12, TSHB, TTN, TUBB2B, TUBB6, USP8, VAT1L, VEZF1, VPS13B, VSNL1, ZNF518B, ZNF568, ZNF676

Column: cancers-13-01395-s001.xlsx-Table_S1-Gene_name_as_mentioned_in_the_text
Caption: Click here for additional data file
Genes (223): ADAM28, ADAMTS6, ADAMTSL2, AEBP1, AGAP4, AGR2, AIP, ALS2, AMOT, ANGPT1, ANKS3, ARG2, ASAP2, ASCL1, ATAD3B, ATN1, ATP1B2, AURKB, B2M, BAG1, BBOX1, BCAT1, BHLHE22, BLM, BTG2, C1R, C1S, CABP1, CAT, CCL2, CCNB1, CCND2, CD200, CD40, CDH1, CDKN1B, CDKN1C, CDKN2A, CDKN2C, CEBPD, CEL, CENPE, CGA, CHAD, CHGA, CHL1, CLDN3, CLDN9, CLU, COL18A1, COL4A5, CREM, CRMP1, CSHL1, CSPG5, CXCR4, DAPK1, DCLK1, DCLK3, DCX, DICER1, DLK1, DNAJB5, DOCK8, DPYSL3, DUSP4, EFNB3, ELAVL3, ENAH, ENO2, EP400, EPHB6, EPS8, ERAP2, ESRP1, EZR, F3, FAIM2, FAT1, FLT3, FRMPD1, FXYD5, FZD7, GADD45B, GADD45G, GAL, GAL3ST3, GATA3, GH1, GH2, GJA1, GLCE, GNAS, GNB3, GPC3, GPR101, GRB10, GRHL2, H2BC21, H4C8, HES1, HLA-A, HLA-B, HLA-C, HLA-DRB5, HLA-F, HLA-G, HSPA9, HTATSF1, IARS1, ID1, ID3, ID4, IDH1, IFI44, IFITM1, IGFBP3, IGFBP5, IMPA2, ITGA4, KCNJ6, KCNK3, KDELR3, KDM2B, KIF13B, KIF5A, KLHL4, KLK11, KRT8, LAPTM4B, LIMA1, LPAR5, MACC1, MAFF, MAX, MEN1, MGMT, MLH1, MPP2, MSH2, MUC1, MUC16, MYO5A, NALF1, NCAPG2, NFE2L1, NIN, NLGN1, NME1, NNAT, NOTCH3, NPTX2, NR3C1, NR4A2, OR5M1, P2RY12, PABPC3, PBX3, PCDHAC2, PHF12, PHF19, PITX1, PITX2, PMAIP1, POMC, PON3, POR, POU1F1, PRKACB, PRKAR1A, PRL, PTTG1, RACGAP1, RBP4, RGS16, RPGR, RRAS2, RUFY2, RYR1, RYR2, SAMD14, SDC4, SEC16A, SELL, SEMA3A, SEPTIN3, SERPING1, SETD2, SEZ6L, SF3B1, SFRP2, SH3GLB2, SLC1A2, SLC22A4, SLC24A2, SLC2A1, SLITRK3, SP100, SPOCK3, SSTR5, STC1, SV2B, TGFB1, TGFBR3, TGM2, THBS2, THBS4, TIMP3, TLE4, TM7SF2, TRIB3, TRIM36, TRIP12, TSHB, TTN, TUBB2B, USP8, VAT1L, VEZF1, VPS13B, VSNL1, ZNF568, ZNF676

Column: cancers-13-01395-s001.xlsx-Table_S1-Gene_stable_ID
Caption: Click here for additional data file
Genes (228): ADAM28, ADAMTS6, ADAMTSL2, AEBP1, AGAP4, AGR2, AIP, ALS2, AMOT, ANGPT1, ANKS3, ARFGAP1, ARG2, ASAP2, ASCL1, ATAD3B, ATN1, ATP1B2, AURKB, BAG1, BBOX1, BCAT1, BHLHE22, BLM, BTG2, C1S, CABP1, CAT, CCL2, CCNB1, CCND2, CD200, CD40, CDH1, CDKN1B, CDKN2A, CDKN2C, CEBPD, CEL, CENPE, CGA, CHAD, CHGA, CHL1, CLDN3, CLDN9, CLU, COL18A1, COL4A5, CREM, CRMP1, CSHL1, CSPG5, CXCR4, DAPK1, DBF4, DCLK1, DCLK3, DCX, DICER1, DLK1, DNAJB5, DOCK8, DPYSL3, DUSP4, EFNB3, ELAVL3, ENAH, ENO2, EP400, EPHB6, EPS8, ERAP2, ESRP1, EZR, F3, FAIM2, FAT1, FLT3, FOLR1, FRMPD1, FXYD5, FZD7, GADD45B, GADD45G, GAL, GAL3ST3, GATA3, GH1, GH2, GJA1, GLCE, GNAS, GNB3, GPC3, GPR101, GRB10, GRHL2, H2BC21, H4C8, HES1, HLA-A, HLA-B, HLA-C, HLA-DRB5, HLA-F, HLA-G, HSPA9, HTATSF1, IARS1, ID1, ID3, ID4, IDH1, IFI44, IFITM1, IGFBP3, IGFBP5, IMPA2, ITGA4, KCNJ6, KCNK3, KDELR3, KDM2B, KIF13B, KIF5A, KLHL4, KLK11, KRT8, LAPTM4B, LIMA1, LPAR5, MACC1, MAFF, MAX, MEN1, MERTK, MGMT, MLH1, MPP2, MSH2, MUC1, MUC16, MYO5A, NALF1, NCAPG2, NFE2L1, NIN, NLGN1, NME1, NNAT, NOTCH3, NPTX2, NR3C1, NR4A2, ODC1, OR5M1, P2RY12, PABPC3, PBX3, PCDHAC2, PHF12, PHF19, PITX1, PITX2, PMAIP1, POMC, PON3, POR, POU1F1, PRKACB, PRKAR1A, PRL, PTTG1, RACGAP1, RBP4, RGS16, RPGR, RRAS2, RUFY2, RYR1, RYR2, SAMD14, SDC4, SEC16A, SELL, SEMA3A, SEPTIN3, SERPING1, SETD2, SEZ6L, SF3B1, SFRP2, SH3GLB2, SLC1A2, SLC22A4, SLC24A2, SLC2A1, SLITRK3, SP100, SPOCK3, SSTR5, STC1, SV2B, TGFB1, TGFBR2, TGFBR3, TGM2, THBS2, THBS4, TIMP3, TLE4, TM7SF2, TRIB3, TRIM36, TRIP12, TSHB, TTN, TUBB2B, TUBB6, USP8, VAT1L, VEZF1, VPS13B, VSNL1, ZNF518B, ZNF568, ZNF676
